Source: Rummagene, which extracts columns of genes from supplementary tables. Genes are given as human symbols even where the study used another organism, and not in the table's order.

Genes (127): TNF, CDK2, BRAF, MTOR, FAAH, PGR, CCNB1, IGF1R, GBA2, HSP90AB1, ABCC2, NR1H4, NTRK1, BCHE, FGFR1, CYP1B1, HSD17B3, ABCC4, BCL2, MPO, PARP1, PPARA, CDK1, AKT1, KIT, GAPDH, ECE1, CTRC, NR4A1, SLC9A1, SRD5A1, AR, ACHE, TERT, ESR1, SGK1, NFKB1, CYP1A2, HSPA5, TGFB1, SHBG, MAPK3, APP, THRB, HPGDS, SLC2A1, BCL2L1, HSP90B1, GNRHR, NOS2, PON1, TNNI3K, CCNE1, NCSTN, FUCA1, SRD5A2, OPRD1, PTGS2, CYP17A1, ABCB1, IL2, XDH, THRA, DNMT3B, INSR, GSTA1, STS, CCNA2, MDM2, NR1I2, KDM1A, MAPK1, MAPK8, CCND2, MMP2, ATM, ALDH2, ESR2, PPARG, SERPINE1, GSR, CYP19A1, HRAS, GSK3B, HSP90AA1, EPHX1, PTPN11, CDK4, MAP2K1, CTSB, PTPRF, CCND1, CFTR, ACE, ABCG2, SQLE, CYP3A4, JUN, NR1I3, MMP9, CTSK, LCK, NAMPT, IGFBP3, KCND3, NOS3, HMGCR, CNR2, CTSD, ADAMTS5, EGFR, GBA1, ICAM1, DNMT3A, NR3C1, CSNK2A2, FABP4, EPHB2, AHR, IGFBP2, HDAC1, PGD, CASP7, CASP3, FASN, GNB1, ALPL
Column: DataSheet7.xls-Sheet1-Unnamed_1; DataSheet8.xls-targets-Supplementary_Table_8_Analysis_of_the_underlying_components_in_CCMM
Caption: Click here for additional data file

Genes (15): CYP17A1, AR, NR3C1, NOS2, HMGCR, ESR2, SHBG, BCHE, ACHE, PPARA, CYP19A1, NR1I3, SQLE, ESR1, PPARG
Column: fphar-13-794448.nxml--Gene_name
Caption: kaempferol, quercetin, isorhamnetin, and beta-sitosterol were the duplicate components in CCMM. As shown in **Table 5**  The top 15 CCMM-MI common targets with high degree valueCYP19A1ARESR2ESR1ACHEHMGCRSHBGCYP17A1BCHEPPARANR1I3SQLEPPARGNOS2NR3C1

Genes (662): HFE, KRAS, IGFBP2, RHCE, TAL1, NOTCH2, MYC, HSPA2, C1orf146, LPL, MMP9, SPMAP2, FEZF1, PICK1, ATP1A1, DAB1, NDUFS2, SMCP, PIGV, HYDIN, CCL2, IL1B, APOA2, NSUN7, DNAH1, SEPTIN12, POLR2F, BSCL2, NAT2, EPB41, TAF4B, ABCB1, CYP21A2, CCNB1, CDK1, DDAH1, CD244, TBC1D9, BTG2, PYCARD, IFT38, TEX11, MAPK8, PEX10, YARS1, ADGRG2, BMP15, TEX15, KHDRBS1, DNAH11, FUCA1, SUN5, PPP2R3C, KISS1R, SDHB, XDH, RPGR, PTPN11, NGF, USP9Y, CASP1, CATSPER2, DNMT3B, GSTT1, NME8, ALDH1A1, HSPA8, MAP3K1, ANOS1, FSHB, CTNS, FCGR2A, XRCC1, MMACHC, APOB, ACACA, SOHLH1, CATSPER1, ALX3, PADI4, TPM3, SGK1, NTRK2, RSPH9, NR3C1, GDF15, OPRD1, CNR2, PRDM16, TDRD9, KMT2D, SRY, CEBPB, PRLR, NRAS, CSF3R, COL8A2, ODAD1, RPL11, FCGR2B, GJB3, ZP3, LMNA, ZP2, HJV, PRDX2, SPATA16, ATP1A4, NBN, TAC3, SLC2A5, WDR47, PTGS2, NOTCH2NLC, ENO1, SEMG1, HLA-A, DNAAF5, SELENBP1, MAEL, GRHL3, BIRC5, MPZ, AKT1, EIF2B3, KISS1, PRM1, GADD45A, SPATA46, CCNE1, POR, DAZ4, DAZ1, GLUL, PTPRF, MFAP2, ABCC4, BGLAP, GSTM2, AURKC, APOE, CFTR, CATSPER4, S100A8, SLC2A4, DDIT4, ALB, SEMA3A, SRD5A1, GJA5, TIMP1, BOLL, SLC3A2, TGFB2, OGG1, PROKR2, SRD5A2, DNAAF1, EGFR, CTSK, KDM5D, NR1I3, GADD45B, CBL, CST8, SYCP2, FLRT3, INSL3, RBMY1A1, ADAMTS5, BRCA1, ARMC2, FGFR3, CLU, ACKR1, GNB1, BRD2, NHLH2, CRP, ACHE, SDC3, GCLC, SPAG1, SYCE1, CDH2, FOXL2, SLC16A1, DNAJB13, NOS3, SYCP3, GNRHR, HFM1, PRUNE1, SDHC, TMCO1, TNNI3K, STAR, CYP17A1, GALE, ASH1L, ATP13A2, BRAF, DAZL, OFD1, GPT, CSTF2T, TOE1, GJA1, GNRH1, PCNA, GPNMB, FOXO3, C3, TNFRSF1B, CYP2E1, PGR, PPARA, MMEL1, CYCS, INS, CGA, HES1, PMVK, CREB1, INSR, FGF17, STAG3, QRICH2, ABCG2, TACR3, SNRPN, HMGCR, CYP4A11, TBX19, ABCA4, CXCL10, DRC5, BDNF, ABCC2, TEKT2, CYP3A4, SREBF1, DHDDS, RB1, NFIA, DHCR24, GOPC, GATA4, CYP11A1, RAD54L, NR5A1, EPHX1, PIWIL2, FOXE3, CP, DHH, DNAAF11, EGR4, PGM1, DNAH5, ACE, CDK2, PTPN22, AGFG1, PKLR, MAP2K1, TDRD1, CYP1A1, IL17RD, BHLHE40, HERC2, NR1I2, HMGCL, HPGDS, RPE65, CHD7, EGR1, RXFP2, ENO4, DOCK7, ORC1, BRDT, CXCL1, MTHFR, VEGFA, USF1, GGCT, LIF, MNS1, GJA8, TEX14, NR0B2, TF, CASP8, MDM2, INHA, GPX2, MT2A, GSTM1, HMOX1, CASP3, NANOS1, DAZ2, PLOD1, DAZ3, IL18, KLHL10, LHCGR, MTRR, HSP90AA1, RSPH4A, GSTM3, GSTA4, ARL2BP, BMPR1B, NAMPT, TJP1, GSR, TP73, GBA1, TIMP3, C8A, MKRN3, DNAAF19, DEFB126, CFAP43, EGF, BCL2, DCAF17, PLCZ1, ACTB, HOXD11, DROSHA, CAT, CTH, NR0B1, PTEN, CTNNB1, RPL5, SPP1, GCLM, LDLRAP1, FKBP6, NQO1, PINK1, PRL, PTCH2, GSTP1, PROK2, SERPINA1, HS6ST1, CYP19A1, P3H1, CPT2, MAPK1, ACADM, CLOCK, C8B, ICAM1, NSMF, PTP4A2, AGBL5, TP63, SLC35D1, RSPO1, ALDH2, HSPA1A, VANGL2, IRS1, MMP2, PIWIL1, TNP1, HSD3B2, NFE2L2, FAAH, ACTA2, HESX1, ADAR, MSH4, CPT1A, CXCL8, USP26, SPO11, PITHD1, DPF3, ZMYND15, NPR1, TPM1, FN1, UBE2B, IL10, AHR, POLR3B, AGT, ECE1, CDK4, CFAP44, DNMT3A, CTSB, THRA, BPY2, SERPINE1, MLH3, IGF1R, EPPIN, FLG, MPO, LDLR, SELENON, FGF8, PPOX, GSTK1, MORC4, KCND3, PRDX1, DNAI2, SLC25A24, FCN3, GCM2, JUNB, AK2, IFNG, THRB, HSPB1, DDIT3, ATF3, GSTA2, BRCA2, IL6, B3GALT6, TAS1R3, TSPYL1, NFKBIA, SLC2A1, CCDC39, IL4, FABP4, H6PD, PKM, FOS, CXCL12, IGF1, WDR11, NPHP1, SQLE, PMFBP1, WT1, AMHR2, RAD23B, MECP2, TGFB1, UBIAD1, EPHB2, CASP9, IL1R1, ERCC2, HOOK1, MEST, CASQ1, HOXD13, KRT8, STRC, NFKB1, H2BW1, DNAH17, SCMH1, GH1, HSD17B3, MAPK3, SPEF2, AHRR, HSP90B1, KIT, CABYR, MKI67, NCSTN, DDX25, GSTA1, POMC, CCN2, DNAAF2, LORICRIN, TEX101, ODAD2, ABCC3, CD44, STAT3, NPHP4, KIF17, TERT, CDKN1A, IGF2, HAX1, MEIOB, SELENOP, CCDC28B, NAXE, ARTN, GNAT3, ESR2, GAPDH, CTSD, DNMT3L, ALG6, CAV1, LEPR, ALPL, FMR1, SOD2, RELA, TSHB, PNRC2, NEXN, MATN1, UAP1, JUN, DDX3Y, CD36, RBM8A, SOX3, DNAL1, CNOT7, GADD45G, NR4A1, SMAD1, PARP1, WWOX, MTOR, CCNA2, SOD1, MCIDAS, MTR, COL11A1, ZMPSTE24, GNAS, TARDBP, TIMP2, CCDC141, KITLG, ADAMTS16, HRAS, BCL10, ESR1, GPX4, PON1, FSHR, LHB, SFN, POLG, COL9A2, RAD51, MSH5, PHGDH, OAZ3, DNMT1, PRDX6, BAX, ATM, DMRT3, AMH, HSPA4L, IL1RN, GHR, VIM, PADI6, SLCO6A1, CYP2B6, INSRR, HDAC1, ATP1B1, PARK7, CYP1A2, NECTIN4, GSN, COL1A1, PRCC, CEBPA, BCL2L1, PPARG, ZFPM2, DNAAF4, CDKN2C, IL1A, PROP1, DUSP6, GSK3B, STS, PEX19, EDN1, SLC9A1, FAS, LCK, NTRK1, PRM2, CCND1, CLDN1, HSFY1, FANCM, CCDC40, DPY19L2, KDM1A, CDH1, CREM, SOX10, CYP1B1, TFRC, GBA2, BCHE, CCND2, ADAMTS1, SHBG, WNT4, HSPG2, TDRD7, CLDN2, TSC22D3, ATF4, IL2, RGS5, SPRY4, CDC14A, APP, DMRT1, SF3B4, AR, DNAI1, VIP, GPX3, CSNK2A2, CTRC, LDHC, AGRP, TSPY1, CRISP2, SOX9, HORMAD1, IGFBP3, VANGL1, YBX2, CASP7, NDC1, HSPA5, NOS2, KIF1B, GLMN, DEDD, PGD, NR1H4, GPX1, PPARGC1A, RSPH1, VAMP7, LEP, ANGPTL3, ELOVL2, STX2, CDC20, TNF, HSP90AB1, TP53, CD40LG, VCAM1
Column: DataSheet5.xls-Sheet1-Unnamed_1
Caption: Click here for additional data file

Genes (225): GSTT1, ESR1, HSP90B1, TFRC, MAPK8, CTNNB1, KRT8, CCN2, SQLE, TF, NGF, SPP1, MDM2, BTG2, GCLC, CCND2, CCNE1, TIMP3, PRL, BDNF, HMGCR, GSR, GPX3, IL4, ATF4, IL1A, GCLM, CD44, SOD2, NR1I2, IL6, COL1A1, NFE2L2, SLC2A4, CYP11A1, GSTM1, HMOX1, CYCS, GPX2, IGF2, TPM1, CTSD, ACTA2, PCNA, GAPDH, MMP2, GPT, HSPA5, STAT3, IL2, CASP3, ALPL, PPARG, GADD45G, FASN, IL10, EGR1, CXCL12, CLDN1, STAR, BCL2L1, CASP9, PARP1, CYP1A2, HSP90AB1, ACHE, IL1B, CREB1, IFNG, BIRC5, IGFBP3, SERPINE1, CCNA2, CDK4, PTEN, GPNMB, CDK1, EPHX1, DNMT1, RB1, TGFB1, PRDX1, CAT, ACTB, ABCC4, IGFBP2, GSTA4, MMP9, BCL2, SELENOP, CLU, GADD45A, HES1, GSN, GSTM3, NFKB1, CYP1A1, HSPA1A, MPO, NOS3, HSPA8, ESR2, FABP4, IL1R1, CYP1B1, CCNB1, VIM, ICAM1, NR3C1, VCAM1, MAPK3, TP53, MAPK1, CXCL10, GSTA1, CASP8, SELENBP1, EDN1, GSTA2, BCHE, RELA, CYP19A1, GSTM2, ACACA, SRD5A1, DNMT3B, NQO1, PGR, BAX, APP, HSPB1, CEBPA, TJP1, C3, LPL, NAMPT, DDIT3, CCND1, CXCL1, JUNB, GJA1, ABCB1, XDH, LHB, CP, CTSB, ABCC3, SLC3A2, FOS, GLUL, PKM, CXCL8, IGF1R, NR4A1, CDH1, GPX1, BHLHE40, AR, ALDH1A1, GADD45B, CD36, CYP3A4, NFKBIA, GSTP1, EGF, DDIT4, DNMT3A, NR1I3, GPX4, CAV1, AKT1, NOS2, POR, ATP1B1, CASP7, ABCC2, MKI67, CDH2, MT2A, SOD1, GSK3B, SLC2A1, ABCG2, JUN, HSP90AA1, LIF, LDLR, FAS, CASP1, CDK2, S100A8, EGFR, CYP17A1, ALB, GDF15, CYP2E1, PRDX6, PRDX2, APOE, CPT1A, IGF1, FSHB, TNF, MYC, TGFB2, PTGS2, FOXO3, FN1, CCL2, LEP, AHR, SREBF1, VEGFA, CDKN1A, IRS1, TIMP1, CDC20, CEBPB, THRA, NTRK2, PPARA, PPARGC1A, SGK1, ATF3, PYCARD
Column: DataSheet5.xls-CTD-uniprot-Gene_name
Caption: Click here for additional data file

Genes (203): ENO4, IGF2, AMHR2, XRCC1, EGR4, MLH3, PIWIL1, TBC1D9, HPGDS, GNAT3, VAMP7, IL1RN, FANCM, CFTR, MTRR, MDM2, CSNK2A2, AR, AGFG1, MEST, YBX2, ARTN, AMH, CFAP251, SMAD1, GCM2, CLDN2, POLG, DROSHA, PIWIL2, HFE, MTR, TIMP2, ADAMTS5, DAZ2, TDRD1, TEX101, GNRH1, MAP2K1, CST8, GSTT1, CAT, BOLL, VIP, GBA2, CLOCK, FSHB, FCGR2A, MMP2, BPY2, ENO1, BRAF, BRD2, POLR2F, GSTM1, TEX15, APOB, DAZ4, TAS1R3, SPMAP2, AURKC, WT1, ABCB1, SLCO6A1, AGRP, IL6, TP53, STX2, FKBP6, STRC, AGBL5, TSPYL1, ADAMTS16, CYP19A1, DNMT3L, AGT, BCL2, ARMC2, NR0B1, WWOX, MAP3K1, CBL, SOX9, SEPTIN12, GGCT, ACE, RAD23B, TNF, CYP17A1, CATSPER1, BSCL2, CFAP44, HSPA2, DCAF17, DNAI1, ESR2, USP9Y, GSTP1, GSTK1, DNMT3B, KMT2D, LHCGR, NANOS2, DAZL, NFE2L2, IL1B, ADAMTS1, IL18, SPEF2, DNAI2, DAZ3, TNP1, CYP2B6, PRM2, VEGFA, ALDH2, QRICH2, NOS3, HOXD13, FSHR, DAZ1, SPATA16, FAS, ADGRG2, CABYR, CSTF2T, DNAH17, DMRT3, CATSPER2, MSH5, H2BW1, ELOVL2, DDX25, DRC5, PTPN11, USP26, PMFBP1, GATA4, KIT, TSC22D3, DNAH1, STAG3, GPX4, DNAAF5, CGA, LDHC, ESR1, CTNS, ZFPM2, DNMT1, PON1, CRISP2, DNAAF4, TARDBP, PICK1, HOXD11, SELENOP, AHRR, NAT2, SOD2, SPO11, DPF3, DEFB126, CNOT7, MTHFR, HSPA4L, SOX10, TSPY1, PRM1, SEMG1, HLA-A, NR5A1, TEX11, MMP9, ERCC2, AHR, CYP1A1, KITLG, ARL2BP, PPP2R3C, THRB, MNS1, CREM, BAX, NR1H4, SRY, BGLAP, DDX3Y, TDRD7, IFT38, UBE2B, TGFB1, SHBG, MORC4, GH1, RBMY1A1, SUN5, LHB, OGG1, NSUN7, SNRPN, SOD1, CDC14A
Column: DataSheet5.xls-DisGeNET-uniprot-Gene_name
Caption: Click here for additional data file

Genes (197): CHD7, TERT, CATSPER2, DAZ4, TAC3, RSPO1, HSD17B3, TNF, DNAH5, BRAF, SPEF2, USP9Y, HS6ST1, BRCA2, STS, RPGR, ARMC2, DAZ1, ZFPM2, NPHP1, GNRH1, IGF2, NPHP4, POR, SOX3, DNAAF1, ZP3, DDX3Y, PGR, OFD1, SEPTIN12, LHB, RSPH4A, STRC, HFE, TSPY1, ATRX, FLRT3, ODAD1, MEIOB, TGFB1, HSFY1, SPAG1, TDRD9, ANOS1, AURKC, MTHFR, FGFR1, CCDC141, ZMYND15, CATSPER1, DNAAF11, LHCGR, PTEN, TAF4B, DNMT3B, CFAP44, POMC, AR, SYCE1, SUN5, DNAH1, KRAS, INSR, HERC2, MCIDAS, DPY19L2, STAR, DNAAF2, GNAS, BRCA1, FGFR3, PLCZ1, ODAD2, DNAI1, HSD3B2, PICK1, CDY1, PTPN11, CCDC39, DMRT1, KISS1R, MECP2, INS, DUSP6, NR5A1, RAD51, MAP3K1, PROK2, ATM, EPPIN, NR3C1, HESX1, IGFBP3, AMHR2, SYCP3, GOPC, GHR, WT1, IGF1, ADGRG2, PMFBP1, PROP1, WNT4, DHH, CDH1, SOX9, SHBG, SPRY4, SERPINA1, FOXL2, TACR3, LEP, BDNF, TP53, INHA, POLR3B, GATA4, FSHB, NR0B1, PRL, NME8, RSPH1, KDM5D, KLHL10, LEPR, FSHR, FEZF1, RBMY1A1, FMR1, RSPH9, IL17RD, SRD5A2, CFTR, TEX11, DNAH11, CFAP251, SPATA16, DNAAF5, SYCP2, NSMF, DMRT3, CYP21A2, AMH, DNAAF19, DNAL1, CTNNB1, BPY2, NBN, CYP17A1, BRDT, ESR2, DAZ2, CGA, SRD5A1, MAP2K1, CLDN2, GNRHR, IL6, KISS1, PARK7, AKT1, TEX14, KITLG, DAZL, FGF8, TEX15, SRY, FGF17, CYP19A1, CD40LG, MKRN3, INSL3, NANOS1, PROKR2, KIT, ESR1, GH1, TP63, GSTM1, DNAI2, RXFP2, WDR11, CYP11A1, PRLR, SOHLH1, BMP15, PPARG, CFAP43, DAZ3, DNAJB13, HYDIN, CCDC40, SEMA3A, HRAS, BMPR1B, ZP2
Column: DataSheet5.xls-GeneCards-uniprot-Gene_name
Caption: Click here for additional data file

Genes (181): P3H1, INSRR, ALX3, ATP1A4, PGD, NFIA, TSHB, SELENBP1, SFN, GALE, PIGV, HDAC1, DEDD, DAB1, COL11A1, MPZ, C8A, EPB41, NHLH2, GJA5, SDC3, LCK, CTRC, FCGR2A, SLC16A1, MTHFR, COL9A2, NCSTN, EPHB2, HJV, RAD54L, MAEL, GJB3, C8B, CASQ1, ALPL, TPM3, GJA8, SMCP, CATSPER4, C1orf146, PTPRF, ACKR1, AK2, UAP1, GRHL3, NECTIN4, BCL10, TNNI3K, PTP4A2, ATP1A1, RGS5, DOCK7, HORMAD1, PRCC, VANGL2, OAZ3, DHDDS, ZMPSTE24, RBM8A, NOTCH2, HMGCL, TMCO1, ATP1B1, HOOK1, WNT4, SLC2A1, GLMN, NAXE, PEX19, NR1I3, SLC25A24, UBIAD1, HAX1, NEXN, CPT2, CTSK, FCGR2B, ALG6, HFM1, LMNA, PTPN22, PBX1, TAL1, CNR2, PKLR, FLG, PADI6, ADAR, NGF, SLC9A1, OPRD1, NRAS, SLC2A5, TBX19, PADI4, CCDC28B, LORICRIN, USF1, TNFRSF1B, CSF3R, NR0B2, CYP4A11, FUCA1, MTOR, RPL5, RSPO1, KDM1A, MMACHC, KIF17, NDC1, PPOX, TEKT2, NPR1, PHGDH, DHCR24, PITHD1, SF3B4, PINK1, MATN1, EIF2B3, PNRC2, TP73, B3GALT6, ORC1, RHCE, ASH1L, H6PD, GNB1, PTCH2, FAAH, ABCA4, SELENON, CDC14A, SLC35D1, PEX10, MSH4, PMVK, SDHC, FOXE3, PRDM16, ANGPTL3, SPATA46, NOTCH2NLC, SCMH1, ACADM, FCN3, CRP, GBA1, CD244, HSPG2, KHDRBS1, HSD3B2, TOE1, ECE1, DDAH1, KCND3, LDLRAP1, COL8A2, NDUFS2, VANGL1, CDKN2C, RPL11, PGM1, WDR47, LEPR, PLOD1, SDHB, PRDX1, ATP13A2, NTRK1, MMEL1, KIF1B, APOA2, MFAP2, BRDT, CTH, TARDBP, PRUNE1, YARS1, RPE65
Column: DataSheet5.xls-OMIM-uniprot-Gene_name
Caption: Click here for additional data file

Genes (816): EPHA6, HCRTR1, PDGFRA, HDAC7, SHBG, GCGR, RPS6KA1, CASP3, TACR1, NSD2, NAAA, TGM1, ACACB, SI, ADAM17, REN, LAP3, GRIN1, PRKCB, HCAR2, NEK1, SCN5A, APH1A, PTPN1, ELANE, PRKCQ, LCK, TAAR1, SLC6A4, PTPN6, SCD, SAE1, TMIGD3, MTAP, CHRNA7, MT-ND4, F3, DPP9, CCNE2, FTO, PIK3R1, MMP26, TK1, MMP7, CCR3, AVPR1B, KCNA5, PTPRS, ADRA1A, PTGFR, TUBB3, LGALS3, OPRD1, EPHB4, SLC37A4, PDE1C, CYP1B1, AKR1B1, DHCR7, MCHR1, TYMS, MCL1, SIRT2, ABCB1, PRMT6, BCL2L1, GSK3B, KLK2, PDE4C, DAPK1, CNR2, CTSV, INSR, PYGL, CCR5, NR4A1, CETP, AKR1B10, CCNB3, ACVRL1, ABL1, HMGCR, ADAMTS5, HSP90AA1, NPY5R, TOP1, TRPV1, NCOR1, TGM2, BCHE, FEN1, CTRC, CCR1, ICAM1, NR1H4, NEK2, HSPA5, EIF4A1, ADORA1, RARB, CDC42BPA, FNTA, ADH1C, MIF, SLC19A1, CDK8, GLO1, PSEN1, HK2, LGALS7, SLC6A9, DYRK2, FKBP1A, ASF1A, BACE2, MAPKAPK2, CDK5, SQLE, RXRA, NUAK1, TBK1, ATP12A, MAOB, CDC25B, HSD11B1, ABHD6, RPS6KA5, ESRRB, MBD2, RBP4, CYP2C9, CDK9, ALDH2, HDAC6, CDK6, QDPR, NPBWR1, PNMT, SLC6A3, S1PR3, HDAC9, MPG, CHRNB4, TK2, MTNR1A, LGALS1, KCNMA1, BACE1, PDPK1, ALPL, PDE4D, NR3C1, LSS, CASP7, NEK6, GABRG2, ATIC, NLRP3, HSD17B1, YES1, CHRNB2, PREP, SLC5A1, PGR, CSF1R, FYN, FBP1, CHRNA3, MAPK14, SLC18A3, BMX, CNR1, CHRM5, RPS6KB1, MAP3K19, ATP4B, NCSTN, AKR1C4, MMP25, FUT7, SERPINA6, CSNK1A1, NAMPT, PRMT1, PDE4A, MMP8, PIK3CD, GSR, ACHE, DHFR, FABP4, METAP1, CCND3, BAZ2A, PRKACA, CA14, TNNT2, HPGDS, NAE1, PLA2G7, TBXAS1, HRH3, MET, MMP3, KCNA3, XDH, THRA, CHRM2, SLC5A2, IDH1, FOLR2, APEX1, MMP16, HTR3B, CCNB2, SNCA, MKNK1, BDKRB2, GC, PRKCE, SLC29A1, PAK4, AMY2A, CA1, MAG, CCKBR, NOX4, HRH1, CYP19A1, SLC22A2, DBF4, JAK1, TOP2A, GAPDH, FNTB, NFKB1, CCNC, HSD3B1, TRPA1, HDAC3, TNKS, EIF2AK3, NR1I3, GABRA1, LYN, PGAM1, ASAH1, ADRA2B, NPC1L1, GABRD, KCND3, POLK, PTGES, PRMT3, PDE10A, ALOX12, MAP3K8, RPS6KA3, AURKB, ERBB2, SMAD3, MMP12, ATP4A, MAP2K6, MAOA, CES1, FLT1, RPS6KA2, PDE4B, CSNK1G1, HTR3A, ERCC5, MMP14, TLR7, NOS2, PPP1CA, DPP8, TERT, GSK3A, IGFBP3, WEE1, VDR, PKN1, EGFR, HSP90B1, SHH, APP, BRD4, LIPA, TBXA2R, PDE3B, CHRNA6, MAPK3, THRB, CALM1, PGC, TYK2, JAK2, P2RY4, HIPK3, CCND1, KCNK3, MME, TAS2R31, KDM4E, SCN9A, CMA1, SMARCA2, LGALS8, TYR, PON1, ADH1A, HDAC2, CCNA2, NPY2R, ADRB2, PNP, NR3C2, ST3GAL1, SERPINE1, AKR1C1, AURKA, CHRM3, CHEK1, GRK5, CASR, GABBR1, ECE1, GABRA3, GRIN2B, IL2, CDC45, MGLL, PDE5A, FABP2, CHRM4, GRK6, GRM3, TNF, SLC47A1, COQ8B, CA9, CSNK2A1, QPCTL, SLC9A1, DRD3, GBA1, GRM4, SGK1, TUBB1, CD81, G6PD, AMY1A, FASN, POLB, PRKCH, BMP1, MAP2K1, SIGMAR1, RAF1, SLC22A12, PLAA, EPHA5, TXK, BAD, LRRK2, PLCG1, FFAR1, VCP, MGAT2, CDK3, F2, CBR1, SCARB1, NOS3, ESRRA, FAP, SRD5A2, GRM2, CCNA1, TCF4, PDK1, JAK3, ITGA2B, CFD, EPHB3, IGFBP4, CDK7, SLC2A1, HSD11B2, LGALS9, CFTR, NAT1, GNG2, CHUK, TRPV3, FPGS, NCOR2, MAP3K12, CES2, RARG, PLD1, CXCR1, HTR1F, COXFA4, CCNB1, EGLN1, IGF1R, CYP24A1, MYLK, PLA2G1B, TYRO3, EPHA3, UTS2R, P2RX3, KCNH2, TNKS2, CALCRL, ACP1, CXCR2, SLC46A1, UGCG, BTK, SLC6A2, RORC, HSD17B7, NR1I2, HSD17B3, PABPC1, DPP4, CYP17A1, SRC, PRF1, PSEN2, HPGD, FPR2, LDHB, FLT3, FABP1, ADA, GUSB, TYMP, TARS1, PTPRC, PGD, AKR1C3, DHODH, HTR6, KIF11, KCNQ2, PDE6D, GRM5, CLK3, CAPN1, HIPK2, ADAM10, PDE3A, PPARD, NOS1, PDE7A, CTSG, CLK1, CYP2C19, FUCA1, TGFB1, SYK, ADORA3, TNNI3K, GRIN2C, BAZ2B, HTR2B, MDM4, CYP1A2, PIM1, ESR1, PLAT, PDE8B, PIK3C2B, HDAC5, HTR1B, CHRNB3, ADORA2B, MAPK10, ALOX15B, CA2, OXTR, CTSS, GPR119, FABP5, MPO, AOC3, PTAFR, CLK2, SCN10A, TACR2, SREBF2, PLA2G5, MMP15, ALOX15, SRD5A1, HDAC11, SOAT2, ANPEP, PARP1, TNNI3, F2R, GPBAR1, HDAC8, ABCG2, DNPEP, MPI, MAP3K7, SLC28A2, PRKCA, CA7, ADORA2A, KLK1, ABCC1, PIP4K2C, CACNA2D1, ADRA2A, MAPK11, AHR, CAMK2B, FOLR1, PAOX, STS, MGMT, EP300, ERN1, CA6, ROS1, EPHX2, JUN, FOLH1, TNFRSF1A, CCR9, CISD1, DNMT3B, TNK2, GCK, DRD1, FUT4, TRPC6, PARP2, FABP3, SLC47A2, AXL, ARG1, FGR, HDAC10, PTGER4, DUSP3, ADK, OPRK1, GBA2, HDAC4, PLG, CA3, LYPLA2, GRM1, ACE, DNMT3A, ADRA1D, LIMK2, RIOK2, TTR, HTR1A, NTRK1, CSNK2A2, MTNR1B, PDE11A, EPHB2, ALOX5AP, CLK4, RARA, DAPK3, GRK2, OPRM1, CA13, CCNE1, DRD4, CCNT1, LNPEP, KCNQ3, CYP2D6, QPCT, CTSD, EZR, INCENP, DAPK2, PRKDC, COMT, ROCK2, CYP3A4, RNPEP, FLT4, LYPLA1, CA4, CRHR1, IDO1, TNNC1, IMPDH2, NPY1R, HRAS, DRD2, PDGFRB, MAPK9, EPHX1, PPIA, PTPN11, MTOR, ALOX5, PIK3C2A, PIK3C2G, ABCC4, PTPN2, EPHA4, PTPN13, MAP3K5, OGA, CDK5R1, AKT1, HTR2C, LGALS4, DNM1, PRTN3, ADAMTS4, ODC1, GABRB3, F2RL3, PYGM, TEK, TSPO, TTK, CDK1, FKBP5, PTK6, CSK, CA5B, SIRT1, AKR1A1, UGT2B7, PTGER3, CA5A, PRMT8, PTP4A3, PTGIR, AVPR1A, RORA, F10, MGAM, ALPG, CDK2, LIPG, KCNK2, CDC25A, AKR1C2, GCKR, P2RX7, MAPT, CYP51A1, TRPM8, ATM, PIK3CG, CHRNA4, PTK2B, KIT, CYP27B1, TLR9, EPHA1, GNB1, ACKR3, SLC6A5, GPR35, GNRHR, EDNRA, HSD17B2, PRKCG, GABRA5, CHRNA2, FGB, DPP7, FAAH, CTSL, PTK2, CTSB, MDM2, PRSS1, CTSK, MMP1, SOAT1, SMO, PFKFB3, HTT, CCND2, EPHA2, KDM1A, GABRA2, CYP11B1, HSP90AB1, GRM8, IGFBP2, IMPDH1, CDC25C, ILK, PIK3CB, HTR1D, RRM1, PLK1, CD38, EDNRB, PSENEN, ST3GAL3, EIF2AK2, GSTA1, GRK3, ITGB3, SPHK2, PRKCD, IGFBP6, IKBKB, HIF1A, BCL2A1, PIM3, IGFBP5, FGFR1, ABCB11, CTSC, CYP11B2, PHLPP2, PPARG, EEF2K, CD4, DYRK1A, IRAK4, BCL2, ALK, MAPK1, GRM6, MMP13, IGFBP1, PDF, PLA2G10, LIPE, POLA1, PLAU, RXRG, SIRT5, PTGS2, BRAF, GRIN2D, DYRK1B, HTR2A, LIMK1, UBA2, CHRNA5, MKNK2, HTR7, PDE2A, CHIA, HPRT1, ABCC2, DYRK3, PTPRF, FCER2, GABRB2, METAP2, EPAS1, PPARA, GLRA1, AR, APH1B, DUT, SLC5A4, HK1, MAPK8, ROCK1, DAO, PGGT1B, PTGER2, BLK, RET, PI4KB, CA12, KDR, PIK3CA, TGFBR1, MMP9, SPHK1, FPR1, CDC7, HIPK1, PLA2G2C, HRH4, AVPR2, NR1H3, PTGS1, SELE, PIM2, PLK2, MMP2, FDFT1, ESR2, PTGER1, HDAC1, PDE9A, HCK, GART, HCRTR2, NR1H2, C5AR1, SLC10A1, CHRM1, ITK, CDK4
Column: DataSheet3.xls-Sheet1-Unnamed_1
Caption: Click here for additional data file

Paper: PMC9403420 (part 1 of 2)
